Paper: PMC10582272
Source: Rummagene, which extracts columns of genes from supplementary tables. Genes are given as human symbols even where the study used another organism, and not in the table's order.

Column: main.nxml--Feature
Caption: IDH2 (97.8%), and NPM1 (100%), with the exception of TP53 (88.9%) and WT1 (72.7%) (**Table 1**)  Statistical analysis of the 8 genes compared between central and institutional laboratoriesDNMT3AFLT3IDH1IDH2NPM1TET2TP53WT1
Genes (8): TET2 IDH2 IDH1 DNMT3A WT1 NPM1 TP53 FLT3

Column: main.nxml--Unnamed_5
Genes (7): IDH2 TET2 FLT3 IDH1 TP53 DNMT3A WT1
